Paper: PMC11684051 (part 2 of 3)
Source: Rummagene, which extracts columns of genes from supplementary tables. Genes are given as human symbols even where the study used another organism, and not in the table's order.

Column: 13098_2024_1555_MOESM16_ESM.xlsx-Sheet1-symbol
Genes (1805): KPNA2 PDXDC1 TRPM3 PURG CHRNE SPATA18 TMEM151A PLD5 APEH DZIP3 NKX2-2 RABEP2 CORO6 BBS2 SLA2 PTRHD1 RPL10A RPP25 SKIDA1 HCRTR2 TRPS1 TH ZSCAN9 IQCH LEPR PTPRN2 KSR2 TLCD3B INKA2 MAP2K5 OPRL1 THAP3 ACACA KCNH2 PACSIN1 NCK1 DCAF12 DPYSL4 TRIM38 KRTAP4-8 DHX30 GATD1 AP1S1 SCAMP4 PREX1 HOXA6 ZC3H10 RCN1 MASP2 GALNT16 BRWD1 NTRK2 ZBTB48 RRN3 TRAIP SLC3A1 RHOQ CKMT1B ULK3 UNC79 MCC PNPO PCSK1 PACS1 HEY2 RIMS4 UBE2R2 UMOD ROBO2 CLDN23 PTPN11 NR3C1 COA8 BBS4 PLCB4 AK8 NOS1 UBTF YEATS4 CNIH2 NOL12 H3C2 CACNA2D2 TLE1 F2 OARD1 DIAPH3 GLT8D1 ICA1L NINL VGLL4 LRRC55 BTD TRPT1 CTF1 TUBGCP4 DCST2 MLLT10 COBLL1 PIAS4 TEAD3 HTR1D RESP18 CADM1 ZNF12 MTIF3 RUSF1 CD151 GFI1 TAFA5 CCDC17 CAMKV RILPL1 CKMT1A AFF3 PIK3C3 PPIP5K2 BMPR1B SEMA6C BEND6 BNC2 JAZF1 THSD7B PDS5B PRRC2C RAP1A SULT1A2 ST3GAL2 SPHKAP NEO1 BCS1L TLX3 SFMBT1 RNF167 CPEB4 PIK3R2 ANKS6 FIMP1 CBL PPP1R3B PDZK1IP1 GLTP CHFR LOXL1 GMIP ARPP21 PLCH2 ANGPTL7 DDX20 CCK KLHL32 SYT14 GSDMA MLXIP PPP1R13B TNKS FNBP4 NIM1K PJA2 UGGT2 CCDC171 CPSF6 GABRB3 NRBF2 KCNK4 SREBF2 CREB3L1 PATJ UBQLN4 PMVK UBA7 TUT7 SMARCC1 ARPC3 OLFM4 PCED1B KRTAP9-6 CD2BP2 CBX4 REXO1 PRPH2 ARG1 HLTF GRID2IP NCOA6 CCDC92 CHMP3 ARHGDIG ZBTB7A POU6F1 LYRM2 NAA25 TRIM65 FTSJ3 CALML6 POLR1F TRMT61A DCAF4 DLG2 NPW KRT38 DHODH SLC25A12 ABHD12 RPLP2 ANAPC10 IP6K3 C12orf42 LRRC25 DEFB134 CGGBP1 BAD WARS2 GSK3A MON1A ACYP2 PRRT2 SMARCD2 FBXL17 GNL3 DNAH10 POFUT1 MANBA VIL1 FAF1 HPS5 PLEKHA5 CSMD2 TRIOBP NRXN2 ERC2 ATP13A1 PKP4 STK32C ANKRD31 FAM216A BAG5 AGBL2 MRPL38 NUP210 GIPR GDF15 DCAF1 SNX11 UQCC5 MAP6D1 GABPB2 CDH15 SLC17A1 CNOT12 MDK JUND GPR61 CADPS PMFBP1 PPP1CB ITPR3 SFXN2 ZBTB37 PSMB7 BLTP3A RIOK3 CYB561D1 THUMPD3 MLIP NFU1 VEGFA CATSPERZ FRAT2 CELA2B MAP1LC3A TMEM18 ADGRG6 NTNG1 SMIM21 ATP2A2 GSAP EIF2B5 PDILT SETD1A PBX4 ACP1 DDC SNRPC ZNF655 WDR76 HPCA NOB1 TMEM196 NRAS TRAP1 CSPG5 CREBZF IP6K1 PAM PRR15L VAX1 MED20 ZNF512 INO80E ARL13B SLF2 SORT1 KRT36 ONECUT1 RBM15B MYBPC3 SWI5 NSRP1 SNAPC5 MMAB PIGL CAMKK2 BDNF HAPLN4 CLVS1 PBRM1 HNRNPA1 ALPK1 HMBS NREP ZBTB7C SMIM29 CDH7 IGF1R BTN2A1 API5 REEP3 RFT1 TRMT2A ITCH SPDEF SLC35G5 PDIA3 MPI APC HOOK2 NEIL2 KCTD13 ZNF747 LMTK1 C3orf18 LAMA2 PPRC1 SLC17A2 SMCO4 WDR20 SPATA31H1 BYSL AKAP6 AKR1A1 GALNTL6 RNF19B CLDN11 ADGRB3 SLC6A4 BAIAP2 STX1B DCUN1D4 HIVEP2 UBASH3B CCDC62 PLAGL2 PTPRA LRP1B MMP16 H2AC6 PEPD PIK3R3 CCND3 TRIM8 EFCAB5 HNF4G HACD2 KLHL24 TGFBRAP1 SLC14A2 PPP2R3A DHFR2 ZNF768 GLYCTK HYDIN EVI5 SLC17A4 PRR13 ADAM10 GID8 ABCG2 ZNF101 PPP4C H1-6 ZFHX3 ZNF280D TCF20 FAM180B REEP5 TOX3 RTN4 PRORP SLC41A1 PARD3 KLF16 CCDC61 PSMA5 HSPE1-MOB4 AXIN1 VPS11 SMARCAD1 COMT MFAP1 STX4 PSMA6 MTMR9 TRIM66 RAD52 SGSM3 RSRC2 SKOR1 LRFN2 TYRO3 RIPOR2 ARL8A AMBRA1 KIF1C IKZF4 LRRC53 MEF2C MACROD1 PPM1K DGKZ LMOD1 GATAD2A CDH13 NFIB P2RX4 IQSEC1 GMPPA RFLNA STAB1 EML2 SH3RF3 MLLT11 HMGA1 GRP GIPC2 FAM114A2 JADE2 STX19 MUS81 NOS3 DDX19A AGAP1 PA2G4 ARHGEF2 SSR2 GNAI3 PLCL1 RAB29 CHAF1A MEF2D COPZ2 TRUB2 PPTC7 NCAN PTK2B GPX1 ZNF764 MRAS SOX7 DEFB135 TRAF3 KRTAP9-3 LYZL4 SUFU PAX5 BRK1 SLC9B2 AKT3 ALKBH3 APOC1 DST NARS2 HMGCR LGSN ADARB1 KCNB2 SEMA6D FAM53C TULP1 TCTA SDCCAG8 FAIM2 BRINP3 GBE1 IL34 SPNS1 UNC5CL ARVCF PPL ADCY5 GPC6 SCRN2 CTDSP1 CNTNAP2 NR1H3 FGL2 CYP1A2 GP1BA DPYSL5 HYPK WDR12 PIGW CHRNA2 RANGAP1 BORCS7 FRMD5 SUOX ANKLE2 TNIK NCR3LG1 DENND1A MYO19 NRN1 CST7 KRTAP29-1 BCL11B KLHL27 C17orf58 CALN1 POFUT2 KIF3B SH3YL1 SLC16A3 SYNDIG1 KAT8 LRRC66 ZNF646 DGKI CYBRD1 BID SLC35D4 SLC25A22 TMUB2 CEP192 GPR149 RAB27B NCOA1 CHDH GH2 CADPS2 PTGFR HOXB3 TTLL6 C1orf56 GPC1 MYBPHL TAFA2 HOXB7 STK36 ARHGEF28 DHRS11 NLRX1 FKBP5 DHH YME1L1 ABI2 NKAPL CDK2 POFUT3 SLC2A2 RPAIN PRSS36 MSI2 CLN3 TRIM35 FGFR4 SHC3 ZNF789 NCKAP5L TRIM72 HP CSMD1 HEG1 ANKRD6 FAM89B FAM167A PROS1 ZSWIM6 KHDC4 MYH15 DNER MED24 KCNJ11 KMT2D OPRM1 CTBP2 MRGPRD IL20RB LONRF2 GATA4 MC4R YWHAB SPATA19 NEUROD1 PPP2R5C DNAJC19 FOXO3 SLC11A1 RELN LACTBL1 TOMM40 CTSW NEK6 GLMN ACAP2 JMJD7-PLA2G4B ACMSD KCNK3 METAP1D TEX46 PRAG1 LRP5 VIT XRCC3 SMPD3 POC1B CCNT2 SKAP1 RPGRIP1L TGM7 LIMD2 DDN ULK4 TSNARE1 TUSC3 NEGR1 ADCY3 HOXB1 OR4C12 LSAMP C1QTNF4 SLC4A10 NBEAL1 TCEA2 CORO1A MYO1E RNF103-CHMP3 PSMD3 KNOP1 DDX23 ZNF654 STAG1 GIT1 CNGB3 LKAAEAR1 POU6F2 PABPC4 ASXL3 PFDN6 PKD1 PSMC6 CALCOCO2 ZNF664 RPS10 GGNBP2 MRPL21 OPN5 KRTAP9-9 SEPSECS AMIGO3 ZFP64 LRMDA H2AC1 TENM2 MAPK6 MAP3K3 ZKSCAN5 SYPL2 CAMTA1 PCED1A CACNA1D H4C1 LINGO2 VGF STK24 UQCC2 DDX27 ZNF605 CRTAC1 EEF2 EIF3L USP35 YWHAZ KRTAP9-2 ALDOA PKM GPRC5B CHST10 YJEFN3 GSK3B GALNT4 ARHGAP15 MAP1A DGKG ACAD10 YEATS2 SNRPD2 ACSS1 DNAJC27 CYP1A1 PRPH EPHB1 DOCK3 EEF1A2 NT5C2 RND1 LIN7B TUFM PGPEP1 COQ10B CWC27 PRSS3 SLC27A4 CASZ1 GCNT4 NUP160 BANK1 KCNH6 SIM1 MVP MRPS14 ATP6V1E2 RAD54L2 SLTM SEMA3F PLA2G4B BTAF1 RAD54B COMMD10 KDM4C FXR1 RHBDD1 PPIP5K1 FUS CFAP65 HAS3 ENO4 HMGB4 CCSER1 GPR139 NHSL3 RABEP1 ANAPC4 TAOK2 H1-0 SLC38A9 PMEL FARP1 CD79B SMG6 NUDT22 ZNF507 DEFB136 LHCGR TMEM60 PHTF2 POU2F1 PRSS53 GPN3 GOLGA2 EPB41L1 TEX264 PLCB1 SOCS5 ZNF526 CRIPT TNNI3K POU3F3 SIDT2 SCN2A AARS1 AGMAT C3orf38 RPL22L1 MTSS2 ANKK1 STYXL1 NDUFS3 RBFOX1 PDE1C IGHMBP2 BUB3 CENPM DGLUCY CAMTA2 PPCDC C1QBP MFHAS1 RPAP2 ATXN2L C11orf96 ZNFX1 OR4C13 FIGN STIMATE-MUSTN1 ATP5MF-PTCD1 ASIC4 MADD UNCX NCAM1 ELL3 CSNK1G2 KDM3B CCDC47 POC5 KLF3 SRR MAML3 TMEM52 ZNRD2 VIRMA MDFIC PLCD4 PARP6 ENTPD6 ZSWIM7 NATD1 RALYL MALRD1 MACF1 RPH3A STOML1 FTO CRB1 FPGT-TNNI3K LIMD1 NTAN1 SLC22A12 CMTR2 ATP5MF TACO1 TRMT112 ABHD17C PCDH7 YARS1 ISL1 CHID1 ATG9A OTUD4 ERI1 MST1 CPNE4 TP53INP2 SPCS1 CACYBP MAP4K4 HARBI1 ZNF14 ADSL TWF2 LRP4 CHADL DNASE2 CROCC ADGRA1 ZC3HAV1 TANGO2 PDE4D GPR137 CDC42SE1 KRTAP9-8 ZBED8L NLGN1 LMO7 CKAP5 ATP13A2 RGS17 ATG13 ARHGAP1 SH2B1 ZC3H4 DPY19L1 ZDHHC21 MAST1 HSD3B7 YPEL3 GLP2R VPS35L ERLEC1 MTOR GYG1 SMIM22 GRIN2A GNAT2 NPBWR2 HOXA13 FLT3 TTI2 SEC16B FUT8 ACBD5 WBP2 PRSS55 SHTN1 NEK4 ZBTB10 NPC1 PCCB FIBP COL16A1 ABT1 PACRG SH3GL1 ERAP1 LMBR1L TP53BP1 SHISAL2B SLC39A8 SLC17A3 NFATC2IP RBBP6 FASN PRMT6 PAPPA FSTL5 TRIM47 GOLGA3 DAB1 MARK3 TAGLN COL4A4 VSX1 UBAP2 RAB1B CPLX3 MAP3K12 CPSF4 IGSF9B HSPE1 A3GALT2 SEZ6L2 MAST4 AMHR2 BCL2L13 AK5 DIPK1A URM1 FIBCD1 FOSL1 SLC68A1 HAPSTR1 PSMC3 BAK1 H1-1 CNNM2 FKBP1C NBR1 ACP2 SLC7A6OS RORA SCN1A WWP2 TCTN1 KRT33A IGF2BP1 CDH22 PSMG1 SLITRK6 BUD31 CELF1 PHF3 PYCARD ARHGEF26 DHX36 DIAPH1 HIVEP3 RPS10-NUDT3 RAPSN MST1R CCDC34 ZNF394 CACNB2 RTBDN ETS2 RPL4 CPNE3 DAG1 TM6SF2 RNF122 DDB2 ANKRD13B DNAJB4 EIF4G1 MLN PCSK7 TBC1D10B PDZRN4 INPP4B PLEKHG5 EPHB2 MRPL28 ZDHHC8 SLC7A13 ARFGAP2 STRADA MOK SCAMP1 BACE2 SSBP3 TMEM160 PKHD1 PTCD1 NICN1 CRIM1 DNAJC11 AP3B1 RMDN1 CFAP74 PHF13 ETV5 SCGN ARFGEF1 H2BC5 LEO1 BOLL CEP120 ELP4 PCBP2 FBXL18 PPP6R3 SYT13 RPTOR SCYL1 RPL5 UNC13D SGCZ NDUFA13 TYW5 IFRD2 TTC12 HMGN1 SPACA9 DYNLRB1 CDC25C BNIPL CADM2 DDX19B NADK TMEM69 ROGDI PRMT7 NTHL1 RARB POU2F2 REEP2 SNTG1 MAP2K2 POC1B-GALNT4 MAPKAPK3 UPK3B TMEM161B UBR2 JAKMIP3 SLC35G2 PREPL DCAF7 ANKS1A GIP CNOT9 GRID1 TAS1R1 RPL10L ABHD17A FANCE CISD2 MAPDA TMOD3 KRTAP9-4 SLC35F6 GNAT1 CCNL1 HTR1F CYP27A1 VPS16 HHLA2 ZKSCAN4 GLYR1 NR1I2 MAGI2 RAD9B CERT1 ZNF839 TNC PGAP6 ANKRD28 N4BP2L2 ERP44 GRM3 RPS6KA5 LDB2 SLC10A7 TSKU RHEBL1 TAL1 SH2B3 DNAJC16 CCDC85B PSMD2 NRG1 AP3M1 FERMT3 VEGFB PI4K2B RGS19 PPP2R3C ZWILCH CRTC1 RNF25 RP1L1 DEDD2 MARS2 ATXN7L3 KCNMA1 CSK AUTS2 H4C2 AVL9 MACROD2 PINX1 ARL4D HOXA9 KLHL26 ZCCHC7 RNF123 SERF2 TMEFF2 AGBL4 TIPIN PYDC1 PCDH9 SLC7A6 PRKAG1 SDHB TSR1 HSPD1 CCDC57 CBX5 LAT UNK AS3MT OR4S1 EXOG AHSP CBX1 H1-2 RRAGD SCAMP2 DHX33 HEMK1 IL31 ADGRL2 PHF2 HOXB5 CTNNB1 JMJD1C CRACR2B SULT1A1 HCAR1 SEMA7A DNALI1 RCAN2 HCN4 ZNF232 KDM1A FAM117B IL12RB1 BTRC EFR3B DMRTA2 DNM1 GRB14 UBE2D3 TEX10 B3GNT4 STON1-GTF2A1L ECE2 GALNT10 WAPL POMC HOXB2 SERPINC1 UBN1 FDFT1 DERL2 PRKG1 ZNF366 RAPH1 PPP1R3A ZNF142 STRC PBXIP1 C6orf62 PDAP1 ABCE1 PTPRD VPS33A DSCAM RASA2 SLC25A37 PFN1 OLA1 MED27 KNTC1 HYAL3 TMEM219 TLR10 ZNF668 DDX42 HBEGF PTP4A1 MUSTN1 XYLB ATXN7L2 CD33 PAX6 TBX15 MGA RPL41 PCSK2 PCDH17 ZCCHC8 TTC19 TMOD2 ADCY6 ZSCAN29 ANKDD1B LMX1B BCL7A ZFP3 RBM5 MINK1 RNF168 SLC51A STK33 TBX6 CENPE UNC5C PTPN7 CSH2 PAX2 STK16 BTBD2 HROB HIP1 XKR6 IFT81 H1-4 GMPPB MOB4 DIABLO GNB1 SLC25A26 DPYD CMIP ATP8B3 ABCB6 FEZ2 LEPROT POLR2L TMEM59L MSRA CCDC88B KRTAP4-7 CSF3 IFT38 APOBR DPF3 NECTIN2 CSE1L MAU2 SLC22A3 BTN3A2 ISCA1 BTN2A2 OLFM1 CARF CDKAL1 ENO3 CRB2 HIRIP3 MAST3 GRIK5 AMPD2 CCNH ZIC4 VPS29 WBP1L ELAVL4 ILRUN LCTL TRMT61B TCERG1L ARL14EP PIDD1 DIDO1 BRAP MPPED2 ARL3 ANKS1B NSUN3 MIGA1 AMT ZNHIT3 RBMS2 RETNLB TRIP12 KCNJ12 DYNC1I2 YTHDC2 KRT31 MAP2K1 GPR75-ASB3 TMED2 ZZZ3 PIGU HVCN1 N4BP2L1 TNRC6B PLA2G6 LDHAL6B KRTAP16-1 WDPCP TNFRSF14 RASGRF1 MPND RSU1 UBXN6 FCSK LOXL4 RAB3A ESRRA HOXA5 L3MBTL2 NRXN1 ATP5MC1 ADCY9 EIF5A2 PPP1R14B PANK4 USP38 FAM219B NUDT3 SSH2 FRAT1 CWH43 ANKRD26 DNAJC1 PHF7 LGR4 OTUD7A ROBO1 KLC1 GADD45G GCAT SYMPK KLHL21 TARDBP DUSP26 LIN7C MICALL1 C17orf107 MYO9A CNTN4 H4C8 KCTD15 SLC4A1 RAP2A TSPO2 DCP1B MIP TTC34 RANBP17 NAV1 UBE2W FOXA3 NFE2L1 SBK1 SOX5 HOXA1 BLK KBTBD4 WDR82 CALCR PPP3CA RSRC1 MRM1 BEND5 BCL2 EHBP1 AADAT TSC2 ARHGAP19 GTF2I CAMKMT BBX QPCTL DACH1 H3C6 TMEM126B ADORA2B LYSMD2 SNX19 GINS1 PRXL2B GDPD3 SGCB NCOR1 LRRC43 PRKN ITIH1 H2BC1 ANKZF1 KCND3 EPHA3 MUC6 SGF29 LCMT2 BCL7C FREM1 CSDE1 RBM6 RASSF1 SLC25A11 R3HCC1L MFAP3 ASCC3 CEND1 PPFIA3 CFL1 ZBTB35 SP1 GTF3A RASA1 ASB3 ARHGEF7 TSPAN4 PARD3B SHISA4 DNAJC4 MYL11 SPDYA TMEM54 ARPC1A NT5DC2 PFDN1 ERICH3 SF3B2 MAZ CCND1 ARPC1B BSN CCNE1 HRC PPM1M SRP19 NEXN SIGLECL1 AMIGO1 ZNF689 PDIA2 SSBP2 NPC1L1 GTF2H1 TLR9 INVS NUCKS1 C8orf74 FRS3 GRIN3A WRN C1orf146 FBXO36 RNF103 PHC2 SCG3 WWP1 NASP KCNQ5 MBD2 MANF RMC1 JMJD7 PRIMA1 LEMD2 NPY PRUNE1 KLHL29 PRDX5 GNGT1 PSMD9 FOXP2 SAE1 SF3B1 HCRTR1 L3MBTL3 BCKDK SRGAP3 KCNIP4 BMAL1 STYX EDNRB EIF2S2 FAM131A PYGB TUBA4A MAST2 HTR3D CYP20A1 ITGAM BCDIN3D COX8C SLX4 SETD5 SLCO3A1 IL27 KRT37 GLS2 H1-3 CKB ADPGK MTA3 CDIPT FNDC5 C19orf73 MAP2K3 HYOU1 TNRC6A ITGAX DUSP6 CABCOCO1 LRRC1 ASB16 RHOA MSL2 POR FBXL19 C2orf69 CHP2 DIS3L COQ4 HIVEP1 GRM4 VEPH1 MFAP2 SND1 ZCCHC4 CAST ADK SPEG PSMC5 ACO2 OPCML NHERF2 SENP2 EBF1 EPB41L4B CSRNP3 STIP1 PHACTR1 CALB2 ACVR2B HOXB6 CCDC68 L1TD1 BPTF NUP88 CXXC5 PDE4B CACNB3 TMEM126A SPOCK1 NKAIN2 MAP4 TCP11 CTNNA2 BTBD7 DAGLB PEF1 TEX29 PCGF5 FSBP KCNN3 SPAG7 PTBP2 FAM177A1 MASTL TSSK6 SREK1IP1 WNK1 HYAL1 PRKD1 STK35 DNMT3A SRM H4C3 TAF11 NPAS1 ANKRD29 EFEMP2 KLF7 SLC39A13 SYT4 ITIH4 PARL SETBP1 ESRP1 TFAP2B SLC9B1 KHDC1L ACOT13 TXNL4B EBF2 S100PBP INCA1 ZFYVE21 ZSCAN31 ITGAL AMIGO2 PDE4C LTO1 SOX6 KDM3A HOXA3 ATP1A3 MYT1L SAMD8 ZDBF2 ARHGAP28 CD19 USP37 PEAK1 ZNF322 DMXL2 ATP2A1 NQO1 SIK3 NUDT21 LUZP1 BMP8A MTCH2 TMEM184B H2BC11 MAN1A1 PTPRG ASPHD1 SPRYD4 ZFPM2 LTBP3 GPBP1L1 COX5A TRAFD1 GRAMD2A NRXN3 KCTD8 WRNIP1 HIGD2B SNF8 MRTFA EXOSC10 IQCK HCAR2 DOC2A ZBTB7B CDHR4 RANBP1 KIT H3C1 SALL3 ABCG4 NSFL1C KRTAP4-5 DNASE1 STIMATE ANTXR2 ARFGEF2 ETF1 H3C3 MPV17L2 RAC1 EFNA5 C11orf58 IPO9 ADGRB2 ORAI3 ZNF536 TCF7L2 NFIL3 PSME4 KRTAP4-6 GALK1 PTPRN SKOR2 NTM NFAT5 CENPO RBM19 RAB5B GRIA1 CCDC39 APOE APOBEC2 FBXO21 PAGR1 RFTN2 RIT1 COP1 RC3H1 SENP8 NOX4 POLK ASIC2 KLF1 DNAJB2 HSD17B12 TMEM163 CILP2 HOXA7 ZMIZ2 GGT7 UBXN7 CYP17A1 MAFF ALDH2 GRM2 ANKRD54 PNPLA2 VKORC1 TUBA1C POM121C MAD1L1 KRTAP17-1 SUGP1 POLR2F EXT1 SLIT3 FKBP2 NUDCD3 VCL TTLL4 RBMS1 GPR52 UBE2Z MAK16 PPARD EP300 OGFOD1 PPARG RERE HFE CAND2 HPR ZNF165 RCVRN PCYT1A AP2A2 ALKAL2 MED23 IFT57 CACNA1C TREM2 IGLON5 AMN RGL2 ERBB4 FHIT RPS26 MCTP1 SLIT2 CISH CLIP1 ZBTB20 CIP2A ERBB3 MCPH1 NUPR1 FTCDNL1 FGF19 LINGO1 SUPT3H HS6ST3 RTN4RL1 MDGA2 MARK4 GLB1L SPRY4 RXFP4 PRSS8 GALC SPI1 ITIH3 PIGF XXYLT1 SP4 RALY GAB2

Column: 13098_2024_1555_MOESM16_ESM.xlsx-Sheet1-HUGO
Genes (1805): EEF2 EEF1A2 NSUN3 RNF168 PTPRD GSK3A SLC4A10 DST HCRTR2 ZNF646 SRGAP3 UBN1 TOMM40 DEFB135 CD151 GTF2I JMJD7-PLA2G4B ASXL3 LOXL4 POU2F2 IFRD2 MON1A REXO1 RARB SMARCD2 TTC19 CLIP1 RBMS1 TNRC6A TTI2 SOX6 SIGLECL1 PPP6R3 HTR1F SETBP1 SNTG1 SLC39A8 BORCS7 LCMT2 KLF3 MCPH1 C11orf58 SEMA3F PIK3R2 PKD1 SCN1A SFMBT1 SYT14 GALC UNC5CL KRTAP9-3 HCRTR1 ZSCAN29 EPB41L1 UBA7 HYAL3 RAD52 CADPS2 VAX1 RBBP6 OPCML SLC14A2 TMEM54 DOC2A PYCARD WDR20 RAPH1 TMEM219 IKZF4 MRPS14 GTF3A SPRYD4 COX5A CKB PTPN7 PLD5 TLR10 FUS PDE4C EPHB2 AGBL4 GPR139 NTHL1 ARHGEF7 CNOT12 TUFM VPS11 MCC CRTC1 A3GALT2 MYO19 ITIH3 ZFP3 TBC1D10B RILPL1 SLITRK6 ZNF366 PSME4 PPP1R14B BAIAP2 GADD45G PAX6 MYH15 CDH22 PCSK1 FAM219B SMIM21 HCAR1 GNAT1 GDPD3 SNAPC5 ENTPD6 IL34 HHLA2 LRRC53 IQSEC1 ERI1 INCA1 METAP1D DGKG ULK4 CEP120 REEP2 MAFF LINGO1 AFF3 NBEAL1 PDXDC1 ACVR2B AARS1 ZBTB37 ANKK1 PPP3CA MAPDA CNTN4 PAX2 BTBD7 MFHAS1 PLCH2 TULP1 WRNIP1 TXNL4B KIF1C PLCB1 RPTOR MVP RASSF1 PURG AK5 PTK2B KDM1A PPRC1 ZNF664 RFLNA GTF2H1 TRIM66 FERMT3 SYT4 ACO2 SLC22A12 PLCL1 TEAD3 DNAH10 SLC39A13 BCL7C HNF4G CFAP65 ARHGEF2 SGF29 CACNB3 CSMD1 RESP18 EFR3B LYRM2 LEPR PCED1B SPATA18 ADGRG6 OR4C12 CAMTA1 DDB2 C3orf38 CCDC68 ZSWIM6 BRK1 ARVCF FASN DACH1 RAC1 POLK RHOA NR3C1 GOLGA3 SCYL1 SETD5 MAP3K3 ERBB4 MUSTN1 NREP C17orf58 CCDC47 EIF2B5 TMEM160 TRMT2A FAM216A ZBTB7C HOXA13 ATP13A2 PRMT7 SULT1A1 PACS1 CNOT9 RNF122 BLK STX1B CYP1A1 PPTC7 SCRN2 DNMT3A ZNFX1 HOXB3 PARP6 C1QTNF4 DPYSL4 H4C2 PPP2R3A TREM2 DYNLRB1 MLLT10 ROBO1 PFN1 BBX ERAP1 CIP2A CADPS RPS10-NUDT3 ANKRD6 GRM2 YWHAB ITIH4 ZNF142 NOL12 MED27 APOE ARFGEF2 ARG1 ACAD10 CISH F2 SLC3A1 WDR76 DMXL2 BUD31 KCTD13 TENM2 TCF7L2 SPCS1 PPP2R5C HAPSTR1 NCOA1 EBF1 NOX4 DNAJC16 PPP1R13B SMG6 HIVEP2 GPR61 NR1H3 RANBP17 ZNF789 NCOA6 POLR2F SCAMP2 DGLUCY DZIP3 VPS35L BTBD2 SOX7 KCTD8 STYX PLEKHG5 H3C3 KAT8 CORO6 TNRC6B ANKRD31 CHAF1A AP3B1 HSD17B12 QPCTL JAZF1 KCND3 VEGFB MAP1A ELL3 TMEM69 CCSER1 SRP19 TRMT61A GATA4 LTBP3 UQCC5 NRN1 PSMD2 SLC11A1 TRUB2 AMIGO3 HEMK1 CCDC171 ATP5MC1 FAM131A GALNT10 DDX20 SLC35G5 DHX30 TMED2 TCF20 CCDC34 SEMA6C NPW MIP CALN1 VGF CILP2 LRRC25 FSBP DNM1 ARHGAP19 CYP1A2 GNAI3 PTPRN2 MMAB NLGN1 RFT1 PEPD C11orf96 XXYLT1 PIK3R3 KIF3B ONECUT1 HARBI1 PNPLA2 PCCB GBE1 SLC9B1 SPRY4 APEH CPLX3 CSH2 NCAN BSN TAFA5 TNFRSF14 ZC3HAV1 STOML1 SOCS5 PPP2R3C SERF2 CYBRD1 RNF103 BOLL H2AC6 PCGF5 ADPGK CRB2 ZNF654 RAB1B RAB27B TRPT1 TCEA2 TMEM196 MAP2K1 CALCOCO2 WWP2 NUDT21 NARS2 LSAMP COMMD10 HOXA6 PRMT6 SPDYA GDF15 MDFIC MTOR OR4S1 POU6F1 STK32C ATG9A AMN ANKRD13B MED20 ZNF165 TNC FAM117B TUSC3 RAD54L2 MRAS PRORP ATXN7L2 FAM114A2 MOB4 GPC6 NICN1 RTN4RL1 EFCAB5 PSMC5 STK16 CTBP2 C3orf18 SYPL2 KRT37 RAB29 NRG1 NFU1 ZNF768 PRSS53 PSMC3 SWI5 S100PBP MANBA PHF2 RALYL ATP13A1 SLC41A1 SLC7A13 SLC7A6 RIMS4 ERP44 RETNLB PLCD4 MACROD2 CKAP5 PCDH9 BTN2A2 IGLON5 NDUFS3 IGF1R ARHGDIG PLCB4 POFUT1 CCDC17 CDC42SE1 ERC2 MPV17L2 AMIGO2 GID8 TP53BP1 PTPN11 LDB2 KPNA2 PTP4A1 SCAMP1 TUBA1C SP4 PPARG NUDCD3 GIPR PPIP5K2 IFT57 PRPH2 MRGPRD RPL4 KRTAP4-7 SHISAL2B ARPP21 MAN1A1 SMCO4 PSMD9 SLC25A11 SFXN2 SEZ6L2 STIP1 H4C1 DCP1B DDX19A CPNE4 SPNS1 BTRC GPBP1L1 RHEBL1 SH2B3 AMPD2 FXR1 SMARCAD1 EIF3L TAFA2 GLT8D1 RPL41 H2BC1 TLE1 NBR1 BCKDK CREBZF VPS16 CDIPT PTGFR RBFOX1 STX4 CSRNP3 DLG2 NCOR1 MUC6 ITGAM EXT1 BRINP3 TTC34 H1-2 CCDC57 CCNE1 LRRC66 BPTF SPHKAP ACP1 AMIGO1 ATP5MF MSL2 ATXN7L3 FGL2 KCTD15 CRIPT MAU2 ZNF101 CLDN23 DHX36 TRIM72 BNIPL VSX1 HBEGF FLT3 CGGBP1 RORA SLIT3 TNIK APOBR SLC9B2 ZSCAN9 L1TD1 KLHL29 GRID2IP BEND6 PLAGL2 MALRD1 SENP8 FAIM2 IPO9 TTC12 NAV1 TNNI3K NEUROD1 ZC3H10 GMIP CSPG5 R3HCC1L POM121C TRAFD1 ADCY5 WBP1L AS3MT H1-0 PI4K2B ADSL UGGT2 CSK ADCY3 ADGRB3 VIL1 CELA2B ANKLE2 ALKAL2 DGKI TEX29 CWC27 IP6K1 BMP8A TRIOBP SH3GL1 DNALI1 HLTF FAF1 KNOP1 MAST4 ZNHIT3 UBE2W PKP4 TRPM3 JMJD7 DHRS11 FSTL5 CRIM1 RCN1 TEX264 CCDC92 MRPL21 ANAPC4 DIABLO TBX6 TM6SF2 SENP2 ZCCHC7 CHFR PEF1 GALNT4 ANAPC10 C8orf74 FOXP2 KLC1 PLA2G4B MRPL28 GOLGA2 FIBP ARHGAP15 LMTK1 ABCG4 ERBB3 AKR1A1 UBR2 FIMP1 GPR75-ASB3 POFUT3 P2RX4 CYB561D1 LAMA2 BCL11B ZMIZ2 MEF2D HNRNPA1 PHF13 ANKS1A DDN NCR3LG1 KRTAP4-5 DEDD2 LRP1B AUTS2 LEPROT HOXA1 ADGRA1 CADM2 PMVK CSF3 SCGN SETD1A HSPE1 PAM MIGA1 SIM1 NPBWR2 VCL ASIC2 NUCKS1 FNDC5 SF3B1 LOXL1 MLLT11 PJA2 MCTP1 CCDC188 HFE GNAT2 TRMT112 SDCCAG8 SIK3 MLXIP GRB14 MTMR9 RGS19 DCUN1D4 SEC16B MYO1E HIRIP3 CABCOCO1 HPS5 TRAIP MTA3 PIGW TLCD3B UBQLN4 HTR3D PRSS55 ALKBH3 EIF2S2 ATXN2L CBL KCNIP4 CLDN11 RANBP1 ARFGAP2 ACP2 PRKN YWHAZ NUP210 TP53INP2 PTBP2 HOXA7 SHTN1 LKAAEAR1 GIT1 HS6ST3 HIP1 WDPCP TRPS1 CKMT1B RSRC2 FBXO36 CISD2 PRKD1 CACNA1C STK24 COBLL1 OLFM1 NRXN1 DNAJC4 GATAD2A TAL1 PIGU GRIN3A HOXB7 SLC25A37 GNB1 RBM15B ANKRD28 CD2BP2 UQCC2 POFUT2 FAM167A NCAM1 HVCN1 RMC1 KMT2D ALDOA ETV5 FUT8 KRT38 TBX15 CPSF4 UPK3B SLC25A12 UBTF SORT1 RPLP2 PDIA2 SSH2 NKAPL KDM4C NRAS ACSS1 C2orf69 MLN ANKS1B MPPED2 RMDN1 CPSF6 NFIL3 ARHGEF28 PSMA5 ERICH3 SLC25A22 SLC35F6 ANKZF1 CAMKK2 KLHL26 ROBO2 FIBCD1 TH MUS81 HAS3 H1-1 GPR137 ABCG2 NECTIN2 SF3B2 KRTAP9-4 DNAJC1 ZFYVE21 PPP4C CPEB4 POU2F1 CD33 TOX3 RBM5 ADCY9 SALL3 LGSN PGPEP1 H2BC5 PPM1M HYPK BAD NCKAP5L BID KRTAP4-6 PCDH17 AXIN1 BBS4 NFATC2IP RNF103-CHMP3 ESRP1 DHH THSD7B CENPE ANKS6 DNAJB2 UBAP2 DOCK3 KHDC1L PPIP5K1 SP1 LRRC1 CDC25C PLEKHA5 BRWD1 AKAP6 CTF1 TEX46 TMUB2 SKAP1 KRTAP9-6 ASPHD1 CCNT2 MANF MRM1 OLA1 NUPR1 RPGRIP1L TSSK6 UBE2Z MAP3K12 YJEFN3 ATP8B3 DIPK1A ZDHHC8 KHDC4 DEFB134 RAB3A PYGB SOX5 ZBED8L SEMA7A MFAP2 STIMATE NPC1L1 DIAPH1 XKR6 HMBS ASIC4 WBP2 NAA25 CYP27A1 LEO1 ZBTB10 DAB1 CCDC85B B3GNT4 KRTAP9-8 LMOD1 NSRP1 RFTN2 RPL22L1 IGF2BP1 ECE2 MAD1L1 HPCA NEIL2 SDHB USP35 RAPSN ABT1 JUND DUSP6 MAGI2 ADK MRPL38 ORAI3 CACNA2D2 MAP2K2 PPARD GPRC5B COMT ARHGEF26 SCN2A SLC4A1 NLRX1 CELF1 STAB1 ERLEC1 POLR2L CAMKV GRP CDH15 SBK1 IFT38 NCK1 KLHL21 CAMTA2 KRT33A AMBRA1 EXOG ITGAX GCAT PSMB7 NHERF2 TTLL6 ZNF747 C1orf56 H2BC11 FBXL17 IQCH N4BP2L1 ARL3 PANK4 MYBPHL DNAJC27 KRT31 PARD3 DYNC1I2 STAG1 GH2 XRCC3 COA8 TMEM52 TMEM126A LMBR1L PSMG1 REEP3 PRRT2 PIAS4 HOXB6 CRACR2B KRT36 H3C2 PCED1A LYSMD2 CNTNAP2 MAZ STX19 CHID1 TUBGCP4 HIVEP3 VIT ZNF655 STYXL1 C1QBP RPL10A ACACA ACOT13 DNAJC19 GMPPA LIMD1 CCNH L3MBTL3 HSPE1-MOB4 RNF167 UNCX WNK1 SNRPC EDNRB SLC22A3 SMIM29 RELN PPP1CB LCTL CDKAL1 POMC KCNH6 TMEM18 REEP5 VIRMA BRAP INO80E CSE1L PNPO RANGAP1 HAPLN4 INKA2 CCND3 GLMN MAP4 OPRL1 NFAT5 ZZZ3 CFL1 PPM1K HOXA5 KCNK3 FPGT-TNNI3K PTPRG PYDC1 KSR2 LRP5 RIT1 EPHA3 TCTA PRDX5 SNX11 ADCY6 DAG1 OTUD7A MST1 PBX4 VKORC1 GRM4 MAST3 MINK1 PCYT1A CCDC61 LINGO2 TACO1 GLS2 TGM7 ADORA2B MMP16 CCDC39 KRTAP16-1 AGBL2 LGR4 SULT1A2 ATP1A3 NTRK2 RPH3A KCNK4 BUB3 LRFN2 CENPM CHRNA2 RRAGD RPAP2 IP6K3 KDM3B NKAIN2 PPP1R3A CAMKMT RSRC1 SGSM3 YPEL3 ABHD12 MFAP1 SLC17A1 HOXA9 FKBP5 CCK APOC1 NOS1 IGHMBP2 GIP SPATA19 ZSWIM7 FBXL19 ZNF689 INVS HYAL1 ROGDI FRMD5 BYSL PRSS36 BEND5 YME1L1 GGT7 RPS6KA5 SLC6A4 RIOK3 NASP RCVRN ITGAL PATJ POC1B GLTP ANKRD54 MEF2C MED24 CMIP HIVEP1 ADARB1 NSFL1C CEND1 CREB3L1 PARD3B UBE2D3 MTCH2 CSMD2 PCSK7 WARS2 APC TFAP2B CTNNA2 SPEG CHRNE ZNF12 AADAT CCDC62 COL16A1 DENND1A TCP11 SIDT2 SMPD3 POR PDE4D PMFBP1 BNC2 TSR1 ATP2A2 SHC3 API5 HYDIN MAST1 ANKDD1B H3C1 ARHGAP1 CHST10 CAST ZFHX3 FEZ2 ABCB6 CALB2 EIF5A2 TGFBRAP1 PDE1C ZBTB7B GLB1L EFEMP2 FREM1 ZNRD2 AGAP1 CWH43 MASP2 PPP1R3B SPI1 FAM177A1 SUGP1 MSI2 SPOCK1 TSKU SMIM22 ETF1 IFT81 LRRC43 TMEFF2 CNNM2 GLP2R GGNBP2 TCERG1L NEGR1 NR1I2 SKIDA1 OPN5 ADGRL2 SSBP2 TRAF3 EFNA5 KLHL27 ARPC3 GALNTL6 NUP88 ADGRB2 STRADA DPF3 ATG13 TWF2 COP1 PAX5 CTNNB1 PSMC6 SERPINC1 PFDN6 ZNF668 C6orf62 RERE CROCC NEXN PLA2G6 ZBTB7A DCAF12 PBRM1 NFE2L1 HOXB5 CENPO TMEM126B TMEM161B LIN7C ENO4 OTUD4 CHADL PRRC2C GAB2 SH2B1 PCSK2 PMEL CSDE1 DNAJB4 BTN3A2 COPZ2 LMX1B COL4A4 ETS2 DNASE1 MSRA GPN3 RASGRF1 TCTN1 LAT MGA PIK3C3 RNF25 PIDD1 NRBF2 VGLL4 BAK1 FTCDNL1 UMOD PREX1 GRIN2A KIT MAPKAPK3 ASCC3 KRTAP4-8 CSNK1G2 ABCE1 EBF2 NEO1 CDH7 SLA2 SYNDIG1 FAM53C AK8 XYLB ACYP2 FNBP4 PRPH GATD1 MFAP3 CST7 PAPPA MAST2 SYT13 EP300 FBXL18 SLC2A2 ABHD17C POU3F3 TMOD3 YEATS4 CDHR4 MYT1L NT5DC2 CACNA1D FDFT1 ACMSD DERL2 SLC7A6OS EPB41L4B NIM1K JAKMIP3 DDC UNK ANTXR2 SMARCC1 PDAP1 ZNF14 ICA1L HOOK2 SHISA4 KCNMA1 OARD1 ADAM10 LHCGR EML2 RPS10 PRXL2B ST3GAL2 ITPR3 UBXN6 HOXA3 TLR9 MACROD1 HMGN1 DCAF7 RND1 TMOD2 FCSK KCNN3 PSMA6 MRTFA HTR1D GALNT16 NADK NOS3 PRUNE1 PRIMA1 HSPD1 MAP2K3 YEATS2 DDX27 SLF2 MAP6D1 CBX5 KRTAP17-1 MAP4K4 ZKSCAN5 RRN3 MACF1 PDZRN4 ELP4 BCL2 BCL2L13 JMJD1C DDX42 C1orf146 MPND GRM3 GLYCTK ZCCHC4 SNX19 SUPT3H VPS29 CAND2 UNC79 PSMD3 PRKG1 H3C6 SUOX SPACA9 RXFP4 DDX23 NUDT22 ZNF322 CLVS1 COQ4 TUBA4A PREPL JADE2 GPX1 RPL10L ELAVL4 ZBTB35 SCG3 CLN3 RABEP2 DNER RHBDD1 ENO3 DEFB136 PBXIP1 TRIM65 DPY19L1 CORO1A ZC3H4 FRAT2 CMTR2 MADD IL12RB1 ACBD5 MDGA2 RP1L1 ASB16 RASA1 TUT7 PDIA3 IGSF9B CCDC88B PTPRN CXXC5 PABPC4 PHF7 SLTM NEK6 VEGFA SLC38A9 YARS1 ZNF512 BAG5 DNAJC11 MAML3 CALML6 HMGA1 TSC2 KLF7 NTNG1 TRIM47 H1-6 C17orf107 CHP2 SLC25A26 C12orf42 AMHR2 DNASE2 CPNE3 RAP2A HOXB2 RASA2 FTSJ3 WDR12 ESRRA PEAK1 GLYR1 STK36 PTPRA HROB SLCO3A1 HACD2 MBD2 MAP1LC3A NINL PRSS8 CATSPERZ BMPR1B FARP1 TLX3 UBE2R2 CTSW MAK16 BMAL1 SLC17A4 RABEP1 NUP160 SND1 MC4R LRP4 MED23 ANKRD26 ZFPM2 WAPL CD79B GRIK5 SYMPK ZCCHC8 PHTF2 NTAN1 OR4C13 GPR52 DDX19B GP1BA SLC35D4 GIPC2 URM1 THUMPD3 GSK3B TYW5 ZDBF2 FBXO21 DPYSL5 SAMD8 TAGLN ZNF232 ZNF394 SLIT2 CERT1 SCAMP4 FAM180B DCAF4 H4C3 CACNB2 TANGO2 GSDMA RUSF1 TRMT61B H1-3 CDK2 N4BP2L2 ZNF280D ZNF839 MAPK6 LEMD2 CASZ1 PPCDC HEY2 TIPIN LRMDA HIGD2B EIF4G1 HYOU1 ACAP2 KRTAP29-1 SLC10A7 DMRTA2 ZFP64 CYP17A1 RALY DHX33 ZNF536 ZWILCH ARHGAP28 H4C8 RBM19 PRR15L MARS2 EXOSC10 MTSS2 ILRUN MDK PDILT PRSS3 RBMS2 RAD54B RGL2 CADM1 PTCD1 ITIH1 PA2G4 NPAS1 DSCAM PRKAG1 LRRC55 OLFM4 SEMA6D SLC68A1 NFIB ZNF526 ALDH2 AKT3 ATP2A1 CBX4 KRTAP9-9 KLF1 KDM3A CNGB3 BCS1L TRIM35 ARPC1B CD19 PACSIN1 GALK1 TMEM184B BCL7A NRXN3 UNC5C LDHAL6B PAGR1 SLC27A4 PKHD1 DIAPH3 AVL9 CHMP3 THAP3 BCDIN3D SLC17A3 POU6F2 MOK PFDN1 FKBP2 STK33 AMT BLTP3A SPDEF HMGCR SKOR1 MYO9A CKMT1A KCNH2 TRIM8 MARK4 DIS3L TMEM60 RSU1 PDE4B ITCH NEK4 TMEM163 YTHDC2 WRN OGFOD1 ARL8A PARL SKOR2 FOXO3 ATP5MF-PTCD1 PIGL IL31 GRID1 APOBEC2 PGAP6 STIMATE-MUSTN1 ZBTB20 TSPO2 RAB5B WDR82 TMEM151A ZSCAN31 MICALL1 HCN4 SH3YL1 TAOK2 KCNQ5 MAP2K5 HRC KLHL24 FGFR4 FTO BDNF C19orf73 BBS2 CNIH2 GRAMD2A ZDHHC21 SH3RF3 STK35 DIDO1 SLC17A2 HMGB4 SLC51A GPC1 SLC35G2 BACE2 NQO1 SLX4 NRXN2 RIPOR2 FOSL1 PRR13 ABHD17A DHFR2 BTAF1 TAF11 DCST2 RAD9B ULK3 ARL4D NDUFA13 STON1-GTF2A1L LYZL4 TAS1R1 LONRF2 SSR2 CCND1 CFAP74 PDS5B FRAT1 EHBP1 PDZK1IP1 SPATA31H1 ANGPTL7 ZIC4 HSD3B7 UBXN7 ARL14EP EVI5 COX8C SRM SNF8 NUDT3 NKX2-2 KBTBD4 RTN4 FOXA3 ISL1 ZNF605 KLF16 TYRO3 PTRHD1 TSPAN4 RNF19B POC1B-GALNT4 ZNF764 HCAR2 SUFU FKBP1C AP3M1 TNKS KCNJ12 CHDH CEP192 PACRG PROS1 H2AC1 KLHL32 CBX1 CRB1 FANCE RAP1A BTN2A1 PPFIA3 SAE1 LMO7 FHIT SRR GRIA1 PINX1 IQCK INPP4B EPHB1 H1-4 UBASH3B LACTBL1 DPYD HEG1 KCNB2 TEX10 FIGN GINS1 RBM6 RC3H1 KRTAP9-2 DUSP26 MST1R USP37 MLIP PKM HPR NOB1 MARK3 MPI RPL5 GABRB3 NPC1 CYP20A1 RGS17 ATP6V1E2 GYG1 SREK1IP1 ARFGEF1 CCNL1 GNL3 DAGLB OPRM1 CALCR POC5 GSAP BANK1 HP SLC16A3 LTO1 NATD1 PHF3 NTM CRTAC1 RPS26 MYBPC3 TARDBP TTLL4 ABI2 KCNJ11 FGF19 SPAG7 AHSP IL20RB CARF PHACTR1 ZNF507 SREBF2 GMPPB CACYBP GFI1 AGMAT MYL11 KNTC1 VPS33A FRS3 SGCB TSNARE1 HOXB1 UNC13D LIMD2 SNRPD2 TMEM59L ARL13B RNF123 PHC2 DHODH PRAG1 PCBP2 DGKZ PPL NT5C2 TRAP1 ISCA1 STRC RCAN2 MASTL GNGT1 NHSL3 CDH13 DCAF1 RPAIN IL27 PIGF TRIM38 ALPK1 RPP25 SSBP3 BTD RTBDN WWP1 COQ10B POLR1F TRIP12 AP2A2 AP1S1 GPR149 SEPSECS LIN7B CTDSP1 MTIF3 ARPC1A LUZP1 ZKSCAN4 ZBTB48 GABPB2 USP38 VEPH1 GCNT4 L3MBTL2 SGCZ PCDH7 ANKRD29 FAM89B NPY RHOQ
